Paper: PMC9239813
Gene lists read by software from the paper's tables and supplementary files (Rummagene). Names were converted to human gene symbols, whatever the organism studied; row order is not kept.

Column: CMMM2022-9108804.nxml--Gene_symbol
Caption: genes, and the DEGs with the ten highest degrees were identified as hub genes (**Table 5**)  Top 10 hub genes ranked by CytobubbaSERPINE1THBS1CCL2MMP7CXCL8EPCAMVCANITGA2AREGHAS2
Genes (10): CXCL8 EPCAM ITGA2 MMP7 AREG CCL2 THBS1 VCAN HAS2 SERPINE1
